Paper: PMC8481880
Source: Rummagene, which extracts columns of genes from supplementary tables. Genes are given as human symbols even where the study used another organism, and not in the table's order.

Column: Table_8.XLS-sheet-Node
Caption: of significantly enriched model profile VII revealed a connected protein network (Figure 7 and **Supplementary File 8**)  List of protein interaction network node attribute  Click here for additional data file
Genes (21): AZI2 CALR CCT7 CHID1 CNDP2 CTSS EIF4G1 ISOC1 KPNB1 LDHA NT5C3A PCK1 PGM3 PON2 RETSAT RPL35 RPL6 SOD1 TFRC UROD VIL1
